Paper: PMC13560305 (part 3 of 3)
Gene lists read by software from the paper's tables and supplementary files (Rummagene). Names were converted to human gene symbols, whatever the organism studied; row order is not kept.

Column: 11658_2026_986_MOESM6_ESM.xlsx-G_UP_DND1_vs_d5-Gene_symbol
Genes (689): IGFN1, C1orf146, HAUS3, UMAD1, TRAPPC9, STK32B, SAXO6, ATP11C, NPNT, SORL1, LOXHD1, FMN2, CNTNAP3, UPP2, PCDH20, ZNF483, TRPM6, KCNH6, USP17L24, KIAA0319, HFM1, CPO, TIMP4, ZNF644, UROD, MAL2, SLC38A11, FBXO32, TAF7L, GOLGA6C, CPLANE1, MYH6, TPPP, MGAM2, PPP1R13B, CRYBG1, SACK1A, FCRL5, ERMN, FOXA2, SPA17, MYOCD, SLC7A11, ZMAT4, DPH7, LPO, TTC39C, PDE10A, OGFRL1, DIS3L, CXCL12, GPR4, H2BC12, RPGRIP1L, NTNG1, MFGE8, LOC105375816, NLGN3, NIBAN1, PPP2R5B, HAPLN3, TRAF3IP3, PRXL2A, ATG10, KCNJ6, PLEKHG4B, TNFSF10, USP17L29, SLCO4C1, GRIN3A, AUTS2, DUT, LBP, ZNF138, N4BP2L1, ZNF518A, LGI4, CFAP57, SPRED2, ZNF705D, RNF43, HLF, GDPD2, AQP6, RGS7, FAM234A, PPP1R1B, CHRNB4, NRCAM, CNNM3, TPCN2, SERPINF1, ANK3, ATP6V1B1, RNF213, NR3C1, CENPH, ADTRP, LTBP2, PKD1L1, PDCD1LG2, CCNO, ANKRD36, APCDD1L, EXOC6, NCOA6, FAM114A2, TMEM35B, KHDRBS3, KCNQ1, MCTP1, NR5A2, NR4A1, PKHD1, TM4SF18, SGPP2, RASGRP2, USP17L22, ANKRD36C, LRATD2, PPARGC1A, RORB, ADGRF5, SCN11A, MBD5, ZNF117, RP1L1, GRIK3, PCDH7, CCDC62, TET3, ETV5, COL6A6, BRCA2, KCNA1, LFNG, SPATA7, RUSC2, PPFIBP2, FZD10, DEFB1, EPS8, SLC24A4, H2AZ2, KCNT2, ATOSA, RASL10B, TERT, SPATA31A7, RP1, PDE3A, PRKAG2, MTSS1, JCAD, RRM2B, DENND2C, STK39, SCN7A, BMP7, SORCS3, TRIB2, VMP1, SIRPA, SLC1A4, PARP4, RFX2, GARIN1B, PCDHGA7, TP53I11, FRY, FRMPD2, RGS22, USP17L20, PTPRB, DNAH8, PCLO, PLEKHH1, ZNF385D, VWA3B, PPARG, FMNL1, FAM162B, ARHGAP18, GJC2, ENTPD1, GPR141, DIS3L2, EGR3, PPP1R14C, DCHS2, SYNC, SYT3, NRP2, PER2, ZNF502, MAS1, MGAT5, CNTNAP2, MUC16, COBLL1, SGSM1, ME3, BSN, PATE3, ALX4, DRD1, PYGO1, ZNF37A, ACOX2, STEAP4, HEATR5B, DNAH10, ELP4, CCNP, XDH, RAB3IP, CLVS1, CAPN3, TP53INP2, SH3KBP1, PTPN3, MYH15, PRRT1B, SYTL4, SMPDL3A, BRDT, CTCFL, LRIG1, RAI1, SPRN, S100A10, SNTG2, CDCA7L, RCBTB1, PRAG1, DLGAP2, EPHA4, LRP12, NEFH, FNIP2, ABCA13, GOLGA8O, KCTD19, ADAM29, PYROXD2, DOK3, ACOT12, NHLRC3, MT2A, PCSK5, SPSB4, USP17L11, CST1, SIAE, FOXP1, HTR1D, SH3TC1, GRM4, SLC26A8, FBXO31, SPEF2, AFTPH, FGFRL1, MAP2, HS3ST5, PIWIL1, CNTNAP3C, CACNB4, MAPK12, FSTL4, MT1E, MYO1A, KHDC3L, CTNND2, RCSD1, KRABD2, RNF150, DMD, BMP2, RABGAP1L, ZNF10, BMPR1B, PATE4, LYG2, IQCH, LARGE2, OR1K1, KIF13B, RASSF6, OLFM2, TERB2, PLCD4, CCDC50, SCAMP5, CLEC9A, SVIL, TMEM45B, IRAK2, NABP2, CGNL1, OR2B2, ADAMTS17, TRIM38, MAP7D2, PIEZO2, CNTNAP5, RSPO3, ODC1, KSR2, PTPRN2, CCDC92, TMEM150A, FAM9C, KIFC3, B3GAT2, MYOM1, SOX11, AKAP6, VPS13A, PLXNA4, TBC1D24, STARD13, LRTM2, MUC6, SPATA31A3, CFAP91, BIN2, DENND11, NRGN, CC2D2B, JAG2, SPRY1, DMRT2, ACADSB, AMER2, ATP8B1, MCM9, DGLUCY, H1-1, BNC1, COBL, USP17L27, ADAM8, ACSM6, SFMBT1, RUNX2, GIP, USP17L17, USP17L26, DENND6B, RAB11FIP5, MAP1A, SAMD3, MAGEA8, L3MBTL4, IQGAP2, FGG, CNTNAP3B, HHIP, USP17L5, VASH2, CCL2, DPYSL5, S100A8, KIZ, GABBR2, CLIC6, SRRM5, TRPV1, EIF4E3, PDE11A, MPO, CBFA2T3, SPDYC, PLCE1, POSTN, B9D1, GRAMD2A, IRS4, CAPN13, CSF2RB, ST6GALNAC1, PIWIL2, ZBTB21, LMX1B, IQCF2, UTRN, TMEM220, GOLGA6A, FILIP1L, IGFL4, PTPRM, ZC3H6, REDIC1, KCNK10, NFASC, ARHGAP28, USP17L12, LEFTY1, GRAMD1B, PCGF5, TAS2R30, ABCG2, TTN, AMPD1, PASD1, ARFGEF3, ATP9A, SPATA31A1, CDH5, RGMA, PCDHA13, TENT5A, ABLIM2, DAPP1, SV2B, BRSK2, STXBP5L, ZNF705G, FAM184A, DNAJC1, TMTC4, CTNNA2, ZSWIM5, CSMD1, ARMH1, MSLN, PRKCE, DPPA3, SIGLECL1, SPINK5, OR1L3, PRKN, MYCBPAP, P3H2, CEACAM6, DLGAP3, USP17L21, MAP3K7CL, USP17L19, PCP4, SYCP2, GNAZ, NUBPL, FKBP1A, IRX4, LGALS8, NUP210, HCAR3, TDRD1, MGAM, TCL1B, KLHL38, FAM153A, TCIM, MAPK11, MCOLN3, MTUS1, USP17L28, NFATC1, MRC1, ERICH4, FXYD3, TBC1D5, GOLGA6B, SCNN1A, SPATA31C1, ZFP42, OR7E24, TMCO4, VSIG2, ATP8A2, ACOXL, SUB1, C4orf50, SMARCA2, DUSP5, NEB, SSUH2, DTWD2, CAMK2B, OR1Q1, MAGEB17, TTLL6, MAP6, CD33, S100A1, CCDC158, PTPN5, USH1C, STAC3, ADGRV1, PROK2, ABCG4, MAPDA, SERPINA5, CFAP99, TTC39A, TENM2, CCL26, TLR7, MYT1, APC, SLC51A, CCDC141, OTOF, SLC4A11, TMEM63A, MEGF6, CNTN4, ANKRD36B, TUBB4A, TNS1, TBC1D8, G6PC1, RIN2, MTUS2, WNT5A, GDAP1, MROH6, USP17L25, AIFM3, SIRPB1, CHEK2, CRLF1, KIF27, SEPTIN4, MYRFL, PLCB4, SCARA5, LTO1, PPP3R2, TTLL8, MYH13, SNX31, FGD3, ANTXR2, GOLGA8N, KLHL41, ITGA2, TFCP2L1, PHYH, GRIA4, TANC1, A2ML1, KMO, CDYL2, STRIP2, DDX43, ACVR1B, CDHR1, DPYD, DCLK3, ATP2A3, ATG2B, ATP2B3, MEGF11, PCDHGA2, LOC105375817, PHLDA1, IL1RAPL1, TAC3, ATP7B, RAB11FIP4, CCDC171, FILIP1, MPV17L, IL12B, EGR2, DUSP8, SKAP1, ARTN, SESTD1, GABRR1, NRG3, ZC3H12C, SPATA31E1, PLB1, B3GALT5, TLR8, STK33, TMC7, SPATA31C2, ABCA12, S100Z, RAPGEF6, ZBTB42, MFSD6, DNAH1, DMRT1, IQCF3, OC90, CAVIN2, GUCY1A2, TNFSF11, ALS2, BICDL1, ZBTB8B, MARCHF1, QPCT, ITPR1, DGKH, SYN2, KCNB2, FOXD2, MX2, CAMK2A, NUDT16, LHFPL4, PHLDB2, SLC26A7, ERVW-1, CLEC4D, KLHL29, CCDC81, RPRML, DNASE1L3, TULP4, FBXL13, NRXN2, MSANTD2, TOX, FOXP2, MCF2L, DTX1, EVI2B, GPR68, CFAP52, DGKK, IRF6, SYK, USP17L30, KANK2, SMAP1, CMKLR1, MCOLN2, MGAT4A, KIF21A, GASK1A, SLC23A2, NID1, SETBP1, PSKH2, USP17L18, FAM228A, ETV1, ATP2A1, CNIH3, CDC42BPA, PIM3, USP17L15, GALNT13, EPB41L4A, DPY19L3, CEP68, APH1B, GINS3, SPACA6, PARD3B, TENT5C, PCDHGA3, GAS2L1, NALCN, SLC10A6, ATP6V0A4, FAM107B, CXCL16, CFAP68, OR2A42, OR2H2, SYT16, CEP112, TENM1, RNF112, SDC4, TTC21B, SGCD, LSAMP, DOCK8, ACSL4, ABTB3, S100A12, GLRA2, NCKAP5, ZNF519, GJB6, PLSCR4, CCDC144A, ABCA4

Column: 11658_2026_986_MOESM6_ESM.xlsx-H_DOWN_DND1_vs_d5-Gene_symbol
Genes (639): MFAP4, CLIC1, OLFML3, HMGN5, AKAP12, EBF2, TUBA1A, SYTL5, JDP2, PRSS12, TXNDC16, PROKR2, KDR, H2BC9, CNNM2, SAMD12, USP21, RAB12, SH3BGRL, GNAL, GPRC5A, PDPN, WLS, CPXM2, LAMA4, ZSCAN10, CBS, TPD52, FAM131B, GUCY1A1, PRDX5, MAN1B1, FKBP9, CRHBP, LAPTM4A, PPP2R1B, PLAT, H2AC16, KCNK1, KLF13, UNC13C, CHL1, LRRN1, EFNB2, CCDC74A, SLIT3, WDFY1, RAB34, GJA1, IQUB, AGTRAP, LANCL3, PLAG1, EPAS1, BNC2, HS6ST2, H3C1, PTCH1, IL17RE, TOPBP1, KAZN, RNF157, TRPC6, ATRNL1, BEX3, PLA2G2A, DHX32, TOM1L2, HEG1, PID1, ABHD4, LDHA, C1QL4, MTA3, FZD5, ATF3, NOVA1, LDB2, IER5L, PGM2L1, KCNG3, H2AX, PRDX1, IFITM3, ZFP36L1, TFAP2A, IGFBP3, ASAP3, SLC6A15, DSC3, GPAM, SIDT2, CACHD1, CA11, COL2A1, GLUL, RETNLB, CCDC142, STC1, RARRES2, TMEM255A, MINDY1, H2AC17, ROBO1, LAMB1, ODAD1, GSTM2, APLNR, NEDD9, SLC16A2, GOLIM4, FERMT2, EPHX3, CD9, SNAI1, TRIM2, RASGEF1A, ACO1, FAT3, SH3BP4, IRF2BP2, HERC6, CCDC74B, TNFRSF10B, STC2, KIF5B, GNAS, DNAJC6, CCNB1IP1, ACTC1, RASSF8, VTCN1, SNAI2, EMP3, DEK, SOWAHC, IL27RA, RFLNB, ELOVL6, FOXO4, L1CAM, GATA2, CDC42SE1, YAP1, IGF2BP3, PCDH11Y, TMEM88, TMBIM6, PLPP3, DCPH1, SCG3, TLCD2, ZNF69, NPR3, HK2, MEIS1, LUZP2, NOTCH2NLA, PARP14, HOXA13, SALL1, AGO2, GRHL2, GLG1, PRKAR2B, MARCKS, TBC1D22A, SLC38A1, MAF, TUBB2B, ID1, EFS, CRYBG3, NPY1R, PPP2R5D, ZNF180, ID3, PTP4A1, ITPR3, GABRP, ENPP1, S1PR2, HLA-E, ARG2, ACE2, PIM1, VGLL3, EMB, MED21, FN1, PER3, ME1, SLCO2A1, KLF7, IRS1, CXCL14, PTGIS, MME, GLIS3, CITED2, NBPF14, GDPD5, AJUBA, HERC5, MRPL9, MSX2, SPRY4, DNTTIP1, SLC44A2, NLGN4Y, H2AC4, NIPAL1, TRPS1, WNT2, TMT1A, PCBP2, MYOF, SLC2A1, CHST2, CAPN2, SLFN12, ST6GAL1, MERTK, HMGA2, HEY1, FARSA, ITGB6, NOD1, NIN, CNR1, SEPTIN8, SULF1, AR, TIMP1, CA8, PCBP1, SNCA, NECTIN3, STT3A, DCTD, NUCB1, ADAMTS8, H3C2, PLTP, HEPH, MFAP2, KLF16, SLC44A4, ZNF462, TPM1, RBPMS2, MUC4, ATG14, ASS1, CFAP46, SCD, TYRO3, SCARB1, SMAD1, PTDSS2, GLIPR2, GFY, RDH11, IRX6, VDAC1, DPF2, FBN2, COL9A2, MYO1E, H2AZ1, LPAR1, PPP1R3C, ALCAM, HGF, TGFB1I1, FMOD, SP5, F3, PRPH, MPP7, ITGA1, CXCR4, GREM2, HIVEP2, PTK7, DPYSL3, LDLR, MIPOL1, HMGCS1, GLI2, HOMER2, CNN1, DCN, RBMS1, CPEB4, PTCH2, TSPAN14, BAMBI, WFDC2, H2BC5, SLC7A2, CSMD3, PEG10, DPPA4, GARNL3, MRPS15, ST3GAL1, RGS4, SAR1A, PDIA6, TESK2, S1PR1, CPXM1, ICMT, H2AC12, SERPING1, NDNF, LHX1, EMILIN2, MAPK7, SH3PXD2B, NPFFR2, ID2, BTG2, KRT19, SMS, APPL1, SAP130, NRSN2, SLC9A1, SLC3A2, COL1A1, LAD1, LUM, AP5B1, SELENBP1, PRR16, PDK4, CFAP95, RSPO2, MCFD2, C4orf33, RAB11B, ARMCX2, GAP43, PLS3, ANKZF1, NOTCH3, RAB3B, COL6A3, HSPA12B, NHSL2, FUT1, LRP2, ST8SIA4, KLHL17, STS, SCN4A, BASP1, HAS2, OR10A4, ACTN1, ADAMTS1, CCND2, ITM2A, NOTCH2, SYT6, POM121C, CLDN6, NET1, ZFHX2, SH3BGRL3, CCN1, LIX1, HS6ST1, HECTD3, GYS1, DLX5, MYL3, MYOZ3, SPIN4, RNF212, GATA3, PGRMC1, FGF2, RASSF7, CTH, NAV3, RELN, BNIP3L, CDK6, CTNNA1, SERTAD1, CDH11, GRIK5, PODXL, PON2, CACNA2D2, DSE, GABBR1, GNG2, VCAN, TRMT9B, COG8, GULP1, MS4A6A, EZR, FRMD6, ATMIN, SLC37A3, PDE4B, HAND1, SEPTIN9, POU2F3, FAM171A1, ERN1, DGKA, ANOS1, H4C3, AMOTL2, KLF3, SEPTIN6, FOXH1, ALOX5, GSR, IL13RA1, FIGN, PSMB4, AJAP1, ADAM19, PRKAB2, NPAS1, SERPINH1, LRFN5, AGO4, PCDH11X, NTS, MAN2A1, NOX4, ZSWIM6, HMGCR, CENPI, EPB41, SPRYD3, KDM3A, ARHGEF3, C2CD4C, MAP3K3, RHOU, PLA2R1, ANKRD55, PLAAT3, EEIG2, RND3, SLC8A1, TRIML2, SNAP23, TMT1B, SLC38A5, GRK2, PARP8, TEAD1, PCP4L1, IGF2, TNNT1, PNPLA3, ATCAY, CSRP1, ANXA1, SHC2, ISL1, CDH1, MMP2, CDH10, TMEM45A, RAVER1, SOSTDC1, PLP2, TMEM176A, SERPINE2, ENO1, EPHB6, SEC11A, SOCS3, FREM1, IDH1, TNFRSF10A, LTK, SLIT2, IVNS1ABP, NDRG1, IFITM1, MXRA8, SGCE, UBR2, TXNDC12, NOTCH2NLB, SOX21, KIF5C, TRIM17, MFN1, TMEM64, CD74, NEFL, PGAP1, IGF1R, NEXMIF, MXRA5, FRMD4B, FKRP, EDIL3, KCNK13, UNC5D, UGT8, SLC6A8, NAV2, RNF113A, LIN28B, SPATS2L, SLC6A6, PTPMT1, ECHDC2, IQSEC1, ESYT3, PDK1, KCNK12, FREM2, PSME3IP1, PRDX2, ATP1B2, ENTREP3, BEND4, TBX3, DZIP1, SLC31A1, ARHGAP35, PNMA2, EHD2, ARID5B, CIART, UCP2, NRXN1, FGF19, TRIP10, PCDH19, BCL11B, SMIM29, EPSTI1, BACH2, POU5F1B, SEC24D, RNF217, EDEM2, MYC, ITGAV, CA13, LRRTM1, GLO1, MEX3C, TES, TPST2, DIXDC1, NID2, COL18A1, SGK1, PLIN2, SEPTIN11, FGF13, PAMR1, SHISA3, SFRP2, CAMK2D, DCLK1, HPGD, APOBEC3B, VEGFA, COL1A2, HTR2A, SLC2A14, H2BC4, SLC7A8, PRKAA2, RAB31, LPAR4, RSPRY1, LTBP4, NUF2, GPC6, DLK1, YBX3, SHB, BCOR, NES, SLC2A3, IGF2BP2, SORCS1, ANXA2, HDX, SLC7A5, PLPP4, HIVEP1, IGFBP5, PYDC1, SLC49A3, CDH2, PLPP2, ADAMTS9, LRRC37B, CBFA2T2, ATP6AP1, FNDC3A, AK4, SLFN13, APOBEC3C, ZEB2, TF, DMRTA2, PKP4, EPHB1, TADA3, GLT1D1, HYAL1, MXI1, SNX21, SLC2A8, ADAMTS19, ADAMTS15, MLLT11, HIP1, AATF, HMCN1, PRKACB, OPTN, SEMA5A, PRKG1, TSPAN18, AASS, DCC, RHOBTB3

Column: 11658_2026_986_MOESM6_ESM.xlsx-I_Venn_diagram_genes-Gene_symbol
Genes (1299): MTERF2, PNISR, H2AZ2, ARMH1, GPSM3, PHLDA1, SPDYE6, PIWIL2, PPP1R14C, RCE1, SORL1, KHDC3L, TTC39A, INO80C, CEP68, MX2, NIBAN1, MCC, SLX9, ZNF397, ZBTB7C, LRRC75A, LRP12, GPX1, NBEA, EGR1, ABLIM2, NINJ1, C19orf44, CDC42BPA, MUC12, APH1B, DHX16, KRTAP10-12, F7, PARP4, OMG, CNTN4, UTRN, TSPEAR, NTN1, RHBDD1, USP17L10, PLEKHG4B, WDR4, CHD6, KIFC3, PPP1R3D, PHF14, TAS2R30, TPO, USP17L11, CXCL12, MAD1L1, CERS4, DGKK, NR3C1, RAPGEF6, IL12B, GGACT, TASP1, CLEC9A, SLC25A22, TRIM66, AIFM3, ZNF195, ATF3, RUFY2, ENOSF1, SMYD3, PPFIA2, PTPRN2, CFAP68, ST6GALNAC1, CDK16, MTUS2, EGR3, TMTC4, URGCP, MAP1B, MAGEA8, SPATA7, WASHC1, NR4A1, RAB11FIP4, DLG1, RSPH3, OR2H2, TSPYL6, QPCT, CHST15, ZNF117, HAUS3, SLC24A4, ABTB1, SCGB2B2, SERPINF1, DIP2C, AXDND1, CADPS, S100A12, LOXHD1, KCNJ6, PPARD, IFRD1, CCDC141, CACNA2D3, IL1RAPL1, MYO5C, SMARCA2, MAP3K12, ENTPD8, BMP2, POU5F2, EPHX1, PPDPF, PTPRB, ZNF644, DRD1, ABCG2, STK11IP, LRRFIP1, POTEI, SPICE1, GLRA2, NTRK3, ACSM6, MECP2, NRCAM, SREK1, MAPDA, GVQW3, BRDT, FILIP1L, HUNK, LTA, AKR7A3, PCP4, AIP, AWAT1, ICA1L, USP17L27, PSPC1, ZNF607, PKHD1, IGFL4, CSMD1, ITSN2, RRM2B, RNF150, ANKRD36B, MBD5, ZHX3, EEF1D, MORC4, VWA8, BRD9, OR7E24, TAOK2, A2ML1, PIGP, CGNL1, DAPP1, STEAP4, RAB11FIP5, VMP1, EPS8, TCF7L2, SPATA31A6, CASP10, PTGES, DEFB1, GJB6, KCNH6, USP17L30, COL9A1, S100A1, TRAF3IP3, YLPM1, ZNF606, DAB2, TRAIP, SFMBT1, USP17L28, EFHB, ZNF382, KCTD19, NTM, CCL26, ERICH4, PLCE1, LRIG1, ACTA1, RNF111, KCTD13, NRG2, TSC22D4, PLCB1, LTBP2, SERPIND1, PTPN3, RXRA, DOT1L, CNTROB, MEGF11, FIG4, GADD45GIP1, FCRL5, ATG10, MAP7D2, OLFM2, CCDC81, USP17L29, CSK, ADAM29, EVI2B, KIF27, EPB41L4A, ESAM, BICDL1, GRM4, BACE2, CENPB, LMX1B, RGMA, EIF4E3, TP53INP2, SLC9A7, ODC1, ATP9A, AQP5, UBAP2, FAM184A, THADA, LGI4, LRTM2, IQCH, ZBTB21, ARFGEF3, FMN1, NLGN3, BAZ2B, ZNF782, NFATC1, PROK2, OR1L8, MYOCD, KAT6B, ANKRD36C, CACNB4, IQGAP2, BAZ1B, EME1, SLC38A11, GOLGA6L10, CEP170B, KRT5, SYN2, SERPINA5, SMAD3, CFAP52, NT5DC3, SSUH2, CCDC13, TTN, ETV5, ZNF429, KCNN4, LGALS8, USP17L25, SPIDR, CCL2, BMPR1B, S100Z, CTNND2, PCDHGA7, NR5A2, SNX22, ARHGEF1, PPP1R16B, NPHP4, RUNX2, LYG2, NOXA1, TOX, KRTAP10-3, FHIP2B, ZNF133, SRSF4, CNTNAP3C, ACOT11, SAXO6, B3GALT5, PIWIL4, USP17L19, NSRP1, CNTNAP5, SPINK5, ADGRF5, TANC1, FGFR1, CNKSR2, TAFA5, NEFH, AGAP5, FAM162B, EVC2, RTEL1, N4BP2L1, PCNX2, PHF21A, RTN4RL2, DMRT1, KREMEN2, UPF2, R3HDM1, JCAD, PCNT, SV2B, DGKH, GPR160, RSPO3, ANK3, CDCA7L, PDE10A, GOLM1, ELMOD3, PLCB4, TACC2, CFAP57, IFT54, PCDHGA12, SLC9A8, STYXL2, DPF1, UPF3A, TYW1, ACADSB, GALNT13, TET3, CFAP91, B9D1, DPPA3, ACIN1, ZNF502, USP17L18, NPLOC4, IFTAP, MCTP1, RGS7, TENM2, NFASC, NABP2, SATB2, PHF20L1, HS3ST5, CAMK2A, SLC26A8, FCHSD2, CAPN13, MAS1, LIG4, MGAM, CHRNB4, PCDHGA9, ADAM8, MCU, MGRN1, PHGDH, CEACAM6, CEP112, DCLK3, RP1L1, STK39, CCDC191, HAUS5, KIF16B, AGMO, CNNM3, ZNF707, TBC1D5, KLHL41, SIPA1L1, TNFSF10, PLCD4, S100A11, KCNK10, SLAIN2, C6orf89, GRHL1, MAL2, PTPRK, CPLANE1, SYT16, SH3KBP1, PPP1R9B, MMP25, ZNF512B, SPATA31A7, ZNF557, GABRD, MATCAP1, LIPE, FAM234A, LFNG, GNAO1, SPATA31E1, L3MBTL4, ADCY6, CENPT, NTNG1, TFCP2L1, ASAP1, MYRF, FOXP1, PLET1, USP17L26, MDC1, ING2, TMEM150A, PRR36, ANKH, MT2A, ARHGAP11B, STMN4, ACSL4, DLG3, ISLR2, PCDHGA4, CLEC4D, RP1, SYT3, ZC3H13, ACACB, SGPP2, CAPN3, SLC4A11, ZNF519, ZBTB8B, NME9, ACOXL, GOLGA8B, RFX2, PDAP1, GPRIN2, AGAP9, EGR2, LOC105375817, JRK, ABCA4, TMCO4, MSLN, SRRM2, SPATA31C2, USP17L22, SPDYE2B, ATP8A2, NBPF1, MAP2, CLSPN, PRXL2A, SPOCK2, MYH6, EIF2B1, PNLDC1, H1-1, NUBPL, SH3TC1, TPM2, CMKLR1, ENTPD4, RNF43, SLC51A, GABPB2, ARHGAP44, CUL9, MYT1, ANKRD26, CEP290, C4orf50, SIGLECL1, STK32B, PLEKHD1, IQCF2, CCDC136, FRS3, PCDHGA5, NALCN, GPR68, CCDC144A, CCDC12, NPIPB11, KIF21A, FAM107B, SACK1A, FGG, DIS3L2, HTR1D, ISG20, ETV1, CCSER1, TCF3, MPO, ACOT12, GRIN3A, MAMDC4, TGFB3, GOLGA8N, FILIP1, CLEC18B, SRSF11, UBN1, ZFP42, SYNC, MVB12B, MAPK12, KIAA0319, KCNB2, ZMAT4, INCENP, MGAT5, CDH5, FOXD2, MSANTD2, PCDHA13, LOC105375816, MIB2, OC90, WNK2, TUBB4A, RAB3IL1, LRRC28, TRIB2, SYT2, RCC2, GLIS2, LRRC31, EDDM13, MYH13, POTEF, PYGO1, XRCC1, ZBTB42, HEATR5B, PLEKHG3, IRS4, TCL1B, ADGRV1, DENND6B, PKD1L1, GRPR, SORCS3, MUC6, GJB2, HHIP, OR1Q1, NCOA6, FAXC, TMEM220, ALS2, MLLT6, RAB17, SPDYE2, PCDHA5, TTC39C, SETBP1, C3orf70, BNC1, CTAGE8, EGF, SLCO4C1, ZEB1, DNAJC1, TLR7, LPAR3, GOLGA6C, PLXNA1, SYK, COL6A6, SRRM5, TENM1, CHD2, FNIP2, CACNB3, KMO, IRX4, MYOM1, GOLGA8O, OS9, GDAP1, FXYD5, QRICH2, STK11, MACC1, COBLL1, EXOC6, ITIH6, ANO7, REV3L, ZNF138, MUC16, PCLO, DMD, HENMT1, IGFN1, ARHGAP18, PPP2R5B, TNS1, IRAK2, MROH6, NUP210, KANK1, ALPK3, VWA3B, ZC3H12C, PNN, ANKRD11, BICDL2, SMPDL3A, PHC1, USP17L5, CAVIN2, SRF, ENTPD1, NPIPB4, TDRD7, DDX46, ELK3, ZNF704, ZC3H18, PHLDB2, GPR4, CFAP53, PATE3, ABTB3, MTSS1, RUSC2, TMEM63A, BAZ2A, AMER2, SVIL, KLHL38, RANBP10, NFRKB, TSPAN7, DTX1, GASK1A, TAF4, STAC3, DNMBP, ITPR1, DCHS2, MEGF6, GPATCH2, SPACA6, APOC1, S100A10, ATP2A3, UROD, ATP6V1B1, PPARGC1A, DLGAP3, GABBR2, KHDRBS3, KSR2, ZNF841, RGPD1, RASL10B, SUPT5H, DDX49, ZFP2, UPP2, MYCBPAP, FBXW10B, HIRIP3, TEPSIN, ANTXR2, DNAH10, ARHGEF35, RRP12, CNTNAP3B, NUDT16, PPP1R9A, LRRC37A, MFSD6, PARD3B, ATOSA, RERE, ELMO1, ITGB4, BRCA2, MCF2L, NF2, NUTM2D, TBC1D26, GMPR2, SLC7A11, PRRC2C, FPGS, FGD3, PEPD, IFT172, PHYH, SPRY1, ZDHHC11, TTC21B, AMER3, BDP1, APCDD1L, YJEFN3, ADH4, SCN11A, NDUFA10, POLE3, ANKRD18A, STARD10, VSIG2, MAP4K4, PCDHGB1, NID1, ZNF385D, RETNLB, SERPINB6, RPGRIP1L, CFAP99, LSAMP, AHNAK2, TCERG1L, IKZF2, CNTNAP3, USH1C, TRRAP, SIRPA, CTAGE4, LMO7, SMPD3, TLR8, AQP6, SAMD3, HAPLN3, ARHGEF5, ABCG4, CES3, GJB3, ABLIM1, DGAT2L6, NSL1, ASPNAT, CD33, PLB1, ZNF799, CALCOCO2, FGFRL1, MYO3B, SMG6, TBC1D24, ERMN, MAP1A, CRIP1, GLRA3, ANO8, MIDEAS, TTC7B, SUB1, STK33, ZNF705B, MED12, FTSJ3, WDR27, AMPD1, ZNF483, NHLRC3, GNAZ, ANKRD6, ADAMTS17, PPARG, HCAR3, LRATD2, MAGEB17, LEFTY1, TTLL8, ATG7, GPATCH4, GDPD2, TAF3, TNFSF11, NPIPB3, GRIP2, ZAN, NRDE2, ATP2A1, NRN1, GAS2L1, LRP3, OR1L3, TACC3, ZNF10, DYNC2I1, PER2, AP4B1, PPFIBP2, FBXO31, IRF6, KANK2, TMEM248, KIF13B, SLC4A7, MIMS2, SPEF2, GABRR1, POSTN, APOBR, TFDP3, OGFRL1, CCNJL, RCBTB1, FAM168A, ATP7B, PIEZO2, CLDN20, CBR4, ZNF713, RGS22, FOXP2, SIRPB1, MYO5A, GMPPA, PRPF6, OR1K1, DLGAP1, SLCO1A2, ANKRD20A1, MICAL3, MTIF3, SPRN, C1orf146, CRLF2, UBE2Q1, PRKN, PLSCR4, CBLN3, MRPL16, DMRT2, MAP6, SMARCA4, CORO7, DLGAP2, RASGRP4, AGAP6, HLF, PAX8, DPYD, SKAP1, TCOF1, FHOD1, LHFPL4, DGLUCY, ZNF853, GPHN, KIZ, TDRD12, CDHR1, ITGA2, ECM2, LTO1, G6PC3, PCBP4, CST3, ZNF334, RIN2, PASD1, PCDH20, NLK, LARGE2, TERT, DPY19L3, LBP, ZNF84, CEP128, RGL3, RGPD2, REDIC1, RET, MFGE8, USP17L17, FBXO10, CYP2D6, TRIM41, GPCPD1, PDCD1LG2, ATP11C, SMTN, MCM9, PPP3R2, POTEJ, MTUS1, MCOLN2, MARCHF1, WNT5A, TAF5L, SHKBP1, DPH7, TMC7, CTCFL, MYEF2, DUT, UMAD1, PDE3A, NUMA1, CPO, DNASE1, C2CD5, PDE11A, AFTPH, NKTR, SCNN1A, USF2, NRXN2, SLC38A10, DIS3L, SPATA31A1, DNAH9, SGCD, GGT1, PAK3, USP35, PLEC, NRGN, NPY, ZNF37A, PLXNA4, RNF183, NHERF1, CXCL16, PLEKHH1, SCYL3, LRRC37A2, CENPH, PTPRM, DNAH8, ACVR1B, BIRC7, TBC1D2, TTC28, S100A8, KCNT2, LRCH3, SRCAP, RORB, SPSB4, FMO5, REV1, FAM153A, DENND2C, NR1H2, TOR3A, TPPP, NEIL1, ANKRD36, PAK1IP1, DNAH1, CDYL2, SEPTIN4, TACR1, TCF25, LUC7L, USP17L21, DTWD2, RNF25, HFM1, DNASE1L3, PCDH7, UPF3B, ACTR3B, RBM25, SCN7A, H2BC12, CCDC62, DOCK8, SOX11, TAF15, PRPF38B, R3HCC1, TENT5C, USP17L12, MICALL1, BRD4, PRKAG2, NPNT, PILRA, SPDYE17, USP17L15, GPR21, ME3, TRIM65, CNIH3, PKP2, ALX4, ZNF705G, GARIN1B, CST1, GINS3, SRPRA, OR2A42, TP53I11, PLEKHG7, CSF2RB, PIM3, SYCP2, DCDC1, OR2B2, ENTREP1, SLC26A7, WNT6, CBFA2T3, ATP6V0A4, CCDC158, CCNP, TAPT1, ANKRD18B, GUCY1A2, SLC12A7, WASF1, ZNF518A, MXD3, CHGA, CC2D2B, OTOF, METAP1D, BSN, ERVW-1, RAB3IP, PCDH15, NPIPB5, ZBTB7A, RNF19A, GRIK3, SIPA1L3, GPS2, TSC22D2, GOLGA6A, ARHGAP28, MYO1C, PRAG1, SLC1A4, CCDC15, ERC1, ENAH, RYR1, ATG2B, CHEK2, SMC5, FRMPD2, FBXO32, ARPIN, SLC38A4, OR1L4, NCKAP5, AUTS2, TBC1D8, ARHGEF2, PRRT1B, G6PC1, TDRD1, STXBP5L, NAALADL2, RASSF6, XDH, FMNL1, MGAT4A, CCDC92, TNRC6A, ZC3H6, CWF19L2, RPRML, PPM1G, PPP1R13B, SPRED2, TRPV1, MAP3K7CL, GRIA4, AKAP6, FSTL4, FZD10, FAM9C, SHC3, AMBRA1, TRAPPC9, AUP1, PCGF5, GOLGA6B, ADTRP, GRIPAP1, LAMA3, SLC10A6, SLC23A2, ZNF705D, RNF112, SDC4, PLEKHA5, GIP, SNX29, SLC25A35, ACOX2, FAM228A, KCNQ1, CLIC6, GJC2, MRC1, CCDC50, VASH2, PODXL2, LAMA2, KLHL29, DUSP8, C6orf47, MT1E, CNTNAP2, BPHL, GRAMD1B, DPYSL5, DGAT2, ST8SIA2, GON4L, TULP4, CAMK2B, ZNG1F, CDK11A, TMEM45B, MUC5B, GPR141, SH2D3A, BFSP1, SPATA31C1, SRGAP1, RAB36, CLEC4A, ABCA13, RBM26, SPDYC, BRSK2, SSH2, FUCA1, DAPK3, USP17L24, P3H2, STRIP2, DOK3, SNTG2, TRPM6, SORCS2, PYROXD2, CCDC171, PCSK5, BIN2, FAM133A, SPA17, MRTFA, MCOLN3, DUSP5, TAC3, PCDHA6, NEK5, CNKSR1, DNAJA2, SPDEF, ASXL3, RPS19BP1, FMN2, TRIM38, CRYBG1, MACROH2A2, PABPC1L, RCSD1, CHRDL1, ALPG, PCDHGA2, LATS1, SCAMP5, TM4SF18, NRG3, AGER, MPV17L, PRKCE, KCNA1, NRP2, VPS13A, DUSP14, CTNNA2, RNF213, CD2AP, TCIM, MAPK11, CBLIF, BMP7, PATE4, D2HGDH, RASGRP2, LRTOMT, POLA1, UVSSA, SNX31, SESTD1, KRABD2, SPATA31A3, NPIPB13, RNASE1, DDX56, MYO1A, GRINA, JAG2, PCDHGA3, ATF7, STARD13, SMAP1, GRAMD2A, PIWIL1, DIP2A, CEP164, FBXL13, MYRFL, SIAE, LRTM3, KIAA0753, UBXN4, SGSM1, GOLGA8A, CDC37, ZSWIM5, RHOT2, MLLT1, CCNO, U2AF1L4, FOXA2, FKBP1A, CCDC14, EPHA4, B3GAT2, ACE, COL13A1, ARTN, TIMP4, TTYH3, FRY, RTL5, SEC31B, LUC7L3, RAG2, PTGES2, DENND11, CUX2, DNM3, MUC17, DMTN, SGSM3, BFSP2, CD40LG, ATP6V1C2, LPO, IQCF3, NEB, PPP1R1B, TMEM35B, USP17L20, SYTL4, PGGHG, EMC10, COBL, ABCA12, TENT5A, APC, ZNF274, PSKH2, GPC1, ZNHIT6, CRLF1, RAB11FIP3, ATP2B3, TTLL6, FXYD3, FAM114A2, ELP4, TERB2, PTPN5, RSKR, MGAM2, RAI1, TPCN2, POPDC3, RABGAP1L, SCARA5, TAF7L, ZC3H4, DDX43, ATP8B1, MYH15, CLVS1, UBXN1, BRD1
